Paper: PMC5860987
Source: Rummagene, which extracts columns of genes from supplementary tables. Genes are given as human symbols even where the study used another organism, and not in the table's order.

Column: v1.xml-Table_1-Gene_Symbol
Genes (7): STAT4, IFNGR2, IFNGR1, VDR, IL18RAP, CAMP, DEFB4A
